Paper: PMC10214170
Source: Rummagene, which extracts columns of genes from supplementary tables. Genes are given as human symbols even where the study used another organism, and not in the table's order.

Column: pnas.2214936120.sd06.xlsx-Sheet1-Alternate_ID; pnas.2214936120.sd06.xlsx-Sheet1-User_Input; pnas.2214936120.sd06.xlsx-Sheet1-Mapped_Gene_Symbol
Caption: Dataset S06 (XLSX)  Click here for additional data file
Genes (59): ITGAV, FAT1, PLXNA1, MYOF, CDH17, CD44, PTPRM, ANTXR1, THSD7A, ADAM10, ERBB2, CD46, CDH1, IGF1R, LNPEP, TFRC, EPHA2, ITGB5, LDLR, PLXND1, CD276, CA12, EPHB2, PLAUR, LRP1, LAMA5, ITGB4, NEO1, IGSF3, LTF, PTPRK, LAMB1, L1CAM, F11R, IGF2R, ANPEP, ADAM17, ROR1, SUSD2, CDH2, NTRK3, TFPI2, CRIM1, ITGA6, PTGFRN, CACNA2D1, CD55, CXADR, BCAM, MET, MRC2, AXL, ITGA5, NRP2, LEPR, CPD, CADM1, NRCAM, PTPRF

Column: pnas.2214936120.sd01.xlsx-Sheet1-Alternate_ID
Caption: Dataset S01 (XLSX)  Click here for additional data file
Genes (241): LYZ, ITGAV, PDCD11, DSP, CALML5, HNRNPH1, DKK1, KRT77, KRT86, DCD, KRT16, SRRM1, HRNR, RPL28, AZGP1, ZG16B, PIP, PIGR, KRT6C, CSTA, RAB10, CA12, RPS3, KRT71, NRP1, AMY1A, FGA, RPS13, ENO1, GDPD3, ALB, DDX3X, KRT27, RPS23, DSC3, EPHA2, HBB, LCN1, TUBB, RPL8, FGB, ARG1, CAT, KCNK12, LGALS7, RPL4, GSDMA, RPL15, SPRR3, CNTN1, DAG1, HBA1, CSN2, HSPA8, H1-2, NONO, EGFR, EEF1A1, PLEC, KPRP, CTSD, H4C1, PSMB4, KRT13, PSMA6, S100A8, APOB, CCT5, KRT4, SRSF3, HNRNPA2B1, DSG2, CCT6A, ACTN4, KRT76, RPL13, DEFA1, CEMIP2, RPS11, PKP1, LGALS3, GSTP1, CST6, SERPINB12, ACTB, ILF3, YWHAZ, GGCT, KRT31, RPL35, KRT6B, HSPA1L, HSPB1, CST4, RPS4X, SLC3A2, SERPINB3, CASP14, HNRNPR, PRDX1, RPS16, MUC5AC, BANF1, RPL3, GAPDH, HAL, KRT17, LOC100653049, RPL18, KRT18, S100A7, KRT19, H3-4, KRT80, KRT3, POF1B, ANXA1, TFRC, UBA52, VCL, LAMC1, SLC25A5, ANXA2, ALDH1A1, RPS18, MYH9, RPL27, PRDX2, CCT4, JUP, RPL6, FLG2, SLC7A5, TXN, RPS19, HNRNPAB, CPQ, RPL21, LDHA, VIM, FN1, S100A9, DSC1, KRT7, RPS8, KRT10, GC, IGSF3, RPL24, ALOX12B, PCBP1, ALDOA, CRNN, MPO, RPL36A, MYADM, RPL7, CALML3, TGM1, TUBA1B, PSMB6, RPL12, DDX5, CD44, SBSN, ITGA2, RPS3A, LTF, TF, FLG, KRT8, RPL19, PSMA4, LMNA, DSG1, SERPINA1, EEF2, KRT73, RPS5, KRT14, RBMX, RPL7A, GGH, FABP5, RPS6, HNRNPCL4, CSN3, KRT2, TGM3, CPA4, FLNA, TCP1, CP, RACGAP1, RPL10A, GTPBP4, TPI1, PC, CIT, DMBT1, RPS2, S100A14, RPS14, BLMH, APOA1, ECM1, KRT23, PRP4K, PFN1, CSN1S1, KRT75, KRT85, ANXA7, TGFBI, ADAM10, KRT33B, RPL27A, KRT78, CLTC, KRT5, ALCAM, HNRNPA3, PRSS1, CCT8, TPM4, KRT1, PKM, AKR1C2, GSN, KIF23, SCGB1D2, KPLCE, ITGB1, RACK1, CDSN, NCCRP1, RPS9, KRT6A, GPC1, HNRNPU, KRT9

Column: pnas.2214936120.sd01.xlsx-Sheet1-CD
Caption: Dataset S01 (XLSX)  Click here for additional data file
Genes (7): TFRC, ITGAV, ADAM10, NRP1, ALCAM, CD44, ITGB1

Column: pnas.2214936120.sd01.xlsx-Sheet1-ENTREZ_gene_symbol
Caption: Dataset S01 (XLSX)  Click here for additional data file
Genes (56): FLNA, RPL3, HNRNPU, CLTC, DSG2, RPL19, RPL21, RPL35, ITGAV, SERPINA1, LAMC1, CA12, LTF, LMNA, FLG2, RPS23, ITGB1, FGB, TUBB, SLC7A5, PKM, EGFR, IGSF3, CD44, CDSN, RPL27A, TFRC, CEMIP2, ITGA2, PFN1, TPI1, KRT1, ENO1, RPL28, MYH9, GAPDH, FGA, CTSD, GPC1, ALCAM, ADAM10, APOB, DAG1, CCT4, NRP1, CNTN1, FN1, VIM, ACTN4, SLC3A2, HSPA8, RPL18, TF, CP, MPO, EPHA2

Column: pnas.2214936120.sd05.xlsx-Sheet1-Alternate_ID
Caption: Dataset S05 (XLSX)  Click here for additional data file
Genes (665): HLA-B, APOB, LDHB, PHB1, IARS1, RPS4X, MYOF, IGF2R, TENM3, HSPB1, SRP68, DDX1, COIL, TNFRSF10A, THSD7A, PPP1CA, KRT13, FGFR1, ITGA5, GLA, CSNK2A1, IGSF3, TUBA3C, NT5E, CD99L2, RTN4RL2, TUBB2A, ACSL3, RPL27, LCN1, AKR1B10, ADAM17, PRKDC, ABCE1, ADGRL2, RAB1B, HNRNPH1, RUVBL2, SLC22A3, CNNM4, KPNA2, TMEM106B, KRT4, HNRNPR, HNRNPH3, PC, ADAR, HDLBP, CPS1, HADHA, TFPI, PPL, EZR, ABCC2, DNAJA1, KANK2, PGK1, H1-2, TXN, NTN4, TRIP12, PLXNB2, RECQL, SMAD2, MET, KIRREL1, FN1, ITGA3, RAB21, KIF5B, G6PD, AHCTF1, NQO1, ACTN4, PVR, PRSS23, RPL24, RPS27A, AKR1C1, DSG2, CD44, THOC2, GPC1, SLC44A1, EPHA2, ACACA, MIF, PICALM, JUP, CCT3, CIT, LUC7L3, KRT78, SLC3A2, RPS9, FLNA, CCT5, CD58, GSDMA, RPS25, HNRNPA0, DDX24, TKT, PLXND1, RPS11, FARSB, TMPO, CEMIP2, MGAM, SERPINB12, CNTN1, ABCC4, LDHA, HNRNPAB, CTSD, HNRNPA1, ADGRG6, ALB, CD81, CXADR, PHGDH, TAGLN2, STRA6, KRT80, AP2B1, ITGB1, VDAC2, HSPA5, BRIX1, TUBA4A, PTPRA, EPHB2, TGFBI, NUCLEOLIN, S100A7, CD59, RPL10, CCN1, DMBT1, RPL3, LHFPL2, ILF3, ATP2A2, RPS14, CENPV, RPL36, CALML5, CD109, IQGAP1, HSP90AA1, PSMC5, RPL6, RPS6, PGRMC2, FAF2, TRIM28, JAK1, ALDH3A1, NCSTN, OCLN, PTK7, SYNE2, MMP15, SUPT6H, NTRK3, EIF3A, RPL10A, RPS27L, RPN1, KIF23, PCCB, EPHB4, FAH, CLU, HUWE1, TNS3, H4C1, PSMC2, XRCC6, PDCD6, TNFRSF10B, NRP1, MACF1, RPL19, EGFR, CSN3, SLC30A1, CAT, ROBO1, CADM4, CCT6A, RRBP1, YBX1, ALCAM, GNB2, RPL21, HBB, RPS26, LTF, RPS19, KPNB1, SLC7A11, GSTP1, ARF1, SFPQ, LYZ, TMEM132A, SUN1, SRRM2, ECE1, UGDH, MYL6, QSOX1, GALNT2, LRPPRC, CKAP4, AHSA1, KRT6A, MCM3, GC, MFGE8, PLAUR, ALYREF, ATIC, PTPRM, SLC1A5, HNRNPA2B1, PROCR, LGALS3, DLG5, ITGA6, BST1, RPS18, PDCD11, GLG1, DRG1, CANX, CASP14, JAG1, HACD3, RPL31, KRT5, LBR, ITGAV, ZG16B, KRT17, MCM2, CD38, F11R, ACTB, MAP4, TCP1, HRNR, ADAM10, DKK1, RPL11, VDAC3, SDK2, BUB3, DDX3X, RPL12, AHNAK2, MARCKS, RTCB, HSPA1A, EIF2S3, SGCD, NUP205, AHNAK, RNF213, TAF15, COPG1, SLC29A1, NEO1, DEFA1, CP, ANXA1, CD47, KRT9, AKR1C3, RPL18A, HNRNPK, SLC16A1, KIF20A, CDCP1, ATP1A1, GNAI2, ABCC3, BASP1, NECTIN2, KYNU, CPD, ACLY, RBM14, TUBB4B, ESYT1, ARG1, MATR3, PDCD6IP, ARL1, EEF1G, FLNB, EIF3L, FADS2, SRSF3, PFKP, HNRNPC, RPL18, TPM1, PTBP1, KRT18, H2BC3, GTPBP4, EIF4G1, NRP2, SYNE1, IL6ST, HNRNPD, GPC6, ANO6, DCD, HMCN1, RPS8, CA12, CDH1, ATP2B1, RPL15, KRT77, POR, NPM1, SLC16A3, RPS15A, AGRN, RPL23A, TIMM50, PTPRK, ERBB2, NPTN, RPL27A, EIF2S1, RPL9, TSPAN15, MAP1B, NUP188, NAT10, DDX54, CKM, HSPD1, TPBG, ENO1, CHORDC1, DHX9, HNRNPL, LRP6, APP, CDC50A, PRDX1, RPL23, FSCN1, SRC, FLG2, SLC12A2, HNRNPM, MRC2, IGF1R, DNAH8, HTRA1, RPL22, CCT8, TFRC, CAVIN1, DCBLD1, STIP1, LAMC1, PCBP1, RPS2, RAC1, ITGB5, GCN1, DCBLD2, CD151, XRCC5, ETFA, CADM1, MYH10, SLC25A5, PRDX4, SERBP1, FZD2, LNPEP, TJP1, BTN2A1, GAPDH, CTNND1, PTPRJ, ILF2, VCP, RAB10, ACIN1, CACNA2D1, HEATR1, RPL17-C18orf32, PABPC1, SON, ADAM9, HNRNPA3, NETO2, RARS1, HNRNPU, PRPF8, CD55, NUP155, KRT14, S100A8, AGR2, ODF2, NECTIN3, ABCG2, LDLR, LRP1, SPTBN1, CAD, GTF3C1, LGR4, RPS16, KIF20B, FLRT3, NONO, ELAVL1, MELTF, TFPI2, PTGFRN, RPL7, PFN1, MUC5AC, SLC7A5, RPL28, KRT2, SYNCRIP, KIF4A, MSN, FAT1, HM13, PTPRF, RAB2A, CPQ, KRT1, MVP, ALDH3A2, RTN4, IPO4, CDH2, SLC4A7, RPS12, PSMC6, MCCC1, CCT2, FLII, SAR1A, PLAU, ATP1B1, PSMD1, G3BP1, CTSB, SLC2A1, ANPEP, RIF1, POF1B, RBM39, DDX39A, AIFM1, TSPAN14, SLC4A2, ANXA2, EIF4A1, SLC39A10, MPO, ANTXR1, PSAP, BCAM, SPECC1, EEF2, CD276, MKI67, TGM1, DPP4, GFPT1, RAN, USP10, RPS3, MYBBP1A, HFE, DDX5, SQSTM1, LRRC59, UTP20, RBMX, ANXA11, PRP4K, H3-4, MYO1C, RPS13, HSP90AB1, OSMR, KRT6B, U2SURP, KRT81, FLVCR1, NUMA1, ROR1, ALDOA, LRRC8D, HBA1, ALDH1A1, CNTNAP1, EPRS1, ARL6IP4, MEGF9, SPTAN1, AXL, PTPRG, CCT4, RPL7A, FBL, RAB5C, PLXNA1, KARS1, LRP8, CD9, RPL13, DSG1, YWHAZ, RAB11A, COPA, RPL30, UBA1, SERPINE1, EEF1D, BMPR2, TUBA1B, CELSR1, RACGAP1, SEMA3C, PSMD11, ABCC1, PAPPA, CFL1, PRDX2, TUFM, TTYH3, RPS28, NPEPPS, BMS1, EIF3C, DYNC1H1, SNRNP200, ARPC1B, PCCA, FASN, MPZL1, GGT1, TMX1, SLC5A6, DDX21, TLN1, RPL14, SLC47A1, CD14, AMY1A, SCARB1, ZC3HAV1, CRIM1, KRT7, MYO1B, PODXL, TNPO1, PRMT1, TARDBP, DSC1, AKAP12, KRT8, RRAS2, TUBA1A, SUSD2, MTHFD1, LMNA, KRT16, CLTC, VLDLR, HSPA9, ACACB, RPS7, KRT10, RAP1A, DSP, HNRNPDL, LRRC8A, PLEC, HNRNPUL1, ITGA2, GNL3, PPIA, KRT19, FABP5, IGF2BP1, RPL35A, MYH9, TGM3, CDH17, AMIGO2, SRSF7, AKR1C2, L1CAM, RACK1, RSL1D1, LRP5, RPL8, SLC25A13, CKAP5, LGALS7, TOP2A, KPRP, RPS5, RPS3A, PKM, CD46, LAMA5, PKP1, EHD2, VIM, ITGB4, KTN1, RUVBL1, DHX15, TUBB, CNNM1, RPL5, PCBP2, ATP6V0A1, DAG1, MYADM, RANBP2, LAMB1, MACROH2A1, RPL4, SLC25A6, CELSR2, NOP2, MT-CO2, RPS15, CSN1S1, LEPR, SACM1L, BANF1, RPL13A, SBSN, PGD, CCT7, NRCAM, CPM, SCAMP3, RPS10, DARS1, ZDHHC5, HSPA8

Column: pnas.2214936120.sd05.xlsx-Sheet1-CD
Caption: Dataset S05 (XLSX)  Click here for additional data file
Genes (45): PLAUR, ITGA6, MRC2, CD109, CD151, CDH2, CD55, LEPR, CDCP1, FGFR1, BST1, ITGB4, ITGB1, PTPRJ, CDH1, ADAM10, CD276, NT5E, NRP1, PTGFRN, ALCAM, ANPEP, CD58, ERBB2, IL6ST, SLC44A1, DPP4, LRP1, CD44, ITGA5, CD38, GGT1, PVR, CD47, CD46, BCAM, ITGAV, CD14, L1CAM, F11R, IGF2R, JAG1, TFRC, IGF1R, MELTF

Column: pnas.2214936120.sd05.xlsx-Sheet1-ENTREZ_gene_symbol
Caption: Dataset S05 (XLSX)  Click here for additional data file
Genes (203): ATP6V0A1, RAB5C, HMCN1, GPC1, ECE1, ATP1B1, PRSS23, CNNM4, IL6ST, RPL18, HSPA8, EEF1D, CADM4, TMEM106B, CXADR, NRCAM, ZC3HAV1, TTYH3, ITGA6, SGCD, QSOX1, UBA1, RSL1D1, CDH2, DPP4, SLC1A5, HSP90AB1, VIM, PTPRG, SLC3A2, CDH1, GLG1, RPL28, CD44, MPZL1, NCSTN, HNRNPU, TPBG, ERBB2, CD58, ROR1, HSPD1, CDH17, ANPEP, PTPRK, RPS15A, TFPI, ITGB4, HSP90AA1, LAMC1, GAPDH, CPD, PROCR, CELSR2, EGFR, LRP1, CD109, AXL, F11R, GLA, DAG1, SLC4A2, BST1, DCBLD1, CELSR1, ADAM9, NRP2, PLAU, GGT1, TAGLN2, RPL27A, ABCC4, BCAM, EPHB4, CANX, ADAM10, TSPAN15, TMEM132A, RPL9, DCBLD2, MET, HNRNPK, CNTN1, PTK7, MYOF, ROBO1, SDK2, SLC39A10, ZDHHC5, CLTC, BTN2A1, PTGFRN, RPL35A, AMIGO2, CP, OSMR, SLC44A1, ATP1A1, SLC7A5, ACTN4, MPO, PTPRM, SLC29A1, TFPI2, CADM1, ITGAV, APOB, KIRREL1, NTRK3, IGF1R, EPHB2, ALCAM, FGFR1, SLC12A2, ITGA2, SCARB1, PTPRA, NT5E, MRC2, PODXL, CA12, PLXNA1, KRT1, SUSD2, MELTF, SLC4A7, L1CAM, LEPR, DSG2, ITGA3, ADAM17, ABCC1, FN1, IGF2R, CRIM1, PTPRJ, CLU, ABCC2, CD55, CD14, PKM, FAT1, NRP1, PCBP2, CCT4, PTPRF, LDLR, LAMA5, ENO1, ITGA5, CEMIP2, PLXND1, LRP5, CD46, ITGB1, TUBB, RPL19, SLC2A1, YBX1, TFRC, CD276, RPL21, CPM, RTN4, TUBA4A, MYH9, SEMA3C, PVR, VDAC2, LRRC8A, CACNA2D1, PLAUR, CD38, PTBP1, RPN1, CDCP1, LAMB1, ITGB5, AGRN, PLXNB2, NPTN, IGSF3, EPHA2, TSPAN14, MARCKS, LTF, PSAP, CNTNAP1, LNPEP, CDC50A, ANTXR1, CD151, FLG2, ANO6, JAG1, MFGE8, LMNA, PFN1, FLNA, CD47, NEO1, RPL3, THSD7A

Column: pnas.2214936120.sd03.xlsx-Sheet1-Alternate_ID
Caption: Dataset S03 (XLSX)  Click here for additional data file
Genes (408): DSC3, SSRP1, RAB10, RPS6, CADM4, SUPT16H, CCT5, LDLR, FLVCR1, DDX5, RACK1, FZD6, EPHB2, TGM3, H2BC3, TUBB4B, CCT7, HNRNPL, SERBP1, CPQ, PLAUR, MIF, RPS27L, FZD7, MYOF, CD55, PCCA, RPN1, KRT14, YES1, TFPI2, FLNA, OSMR, VDAC3, DKK1, HNRNPAB, BCAM, MYO1C, SDK2, HNRNPU, HSPA9, HNRNPK, NTN4, RAN, BTN2A1, SUSD2, AGR2, AKR1C1, RPL15, MACROH2A1, HNRNPDL, LMNA, POF1B, TMX2, DSC1, CPD, MYADM, PLXNB2, CNBP, CADM1, RPS27A, HNRNPC, ABCC1, CD99L2, KHSRP, SPINT2, DCD, EIF4A1, LRP8, RPL23, IL6ST, CA12, RPS20, RPL21, CDCP1, PLAU, PRSS1, RPSA, ITGA3, RPS19, MELTF, PROCR, RPL12, RPL30, RPS11, PLEC, RPL11, SLC39A10, HNRNPD, SFPQ, NECTIN2, SRSF7, PGRMC1, GC, LAMC1, TGFBI, PLXND1, LYZ, DYNC1H1, RPL22, CRIM1, ENO1, UGDH, MET, IGFBP3, CEMIP2, JAG1, MAP1B, PTPRJ, KRT4, GSN, RPL23A, CD46, NRP2, RUVBL2, DPP4, PPIG, ITGB5, RPL13A, MSN, CDC50A, LDHB, IGF2R, FLRT3, LRPPRC, PTPRF, XRCC6, SQSTM1, F11R, AKR1C3, MPZL1, RPL10, RACGAP1, RPL13, TMEM106B, IGSF3, STRA6, CD276, FUS, HSPA5, GPC6, ROR1, KRT78, DNAJA1, NOTCH1, RSPO3, ALDH1A1, ADAM9, H1-2, ITGA6, DHX9, MRC2, TAF15, MYO1B, RPS16, ADGRG6, PC, ITGB1, KRT5, KRT6C, HNRNPUL1, ICAM1, RPS15A, TNS3, LAMB1, FAH, RPL4, HNRNPA3, RPS24, SLC12A2, SLC25A5, RPS10, RPS14, RPS26, DSP, RPL3, SRRM2, SPTAN1, LGALS7, KRT2, RPL24, FLG2, KIF23, RPL17-C18orf32, HSP90AB1, H4C1, ERBB2, JUP, LASP1, MKI67, RPL8, AGRN, CKAP4, ACLY, NTRK3, VCAN, ITGA5, MYH9, CP, KRT80, CD47, CRIP1, TGM1, KRT16, EPHB4, ROBO1, GLG1, AKAP12, CCT4, ADAM10, ACTB, KRT8, ATP1A1, RAB1A, RPS2, NAP1L1, CHORDC1, PRNP, HNRNPA1, TUBA1B, PTPRM, DAG1, ASPH, HRNR, VIM, NPTN, KRT9, TMX1, KRT7, AKR1B10, CYC1, ILF3, THSD7A, YBX1, ANXA1, PABPC1, NEO1, LSR, RPS9, ADGRL2, TTYH3, CNTN1, SLC3A2, CELSR1, ITGAV, HNRNPH1, RTN4, NECTIN3, RPS8, H3-4, KRT18, CANX, VTN, IGF1R, PLXNA1, RPL5, SLC31A1, MEGF10, EPHA7, RRBP1, HSP90AA1, RPL28, KPRP, CDH2, EGFR, ATP2A2, HSP90B1, ACACA, DLST, TUFM, RAC1, CLEC3B, VNN1, PVR, ALYREF, ARGLU1, IGF2, AIFM1, PCBP1, CXADR, RPL36, SLC2A1, LMAN2, RPL36A, KRT10, VCP, RPL7, RTN4RL2, RPL9, PKP1, ATP2B1, ALB, FLNB, FAT1, RPL27, CCT8, RPL14, TFRC, EPHA2, AHNAK, HSPA8, SLC25A3, RPL10A, DDX3X, TFPI, LRP1, CCT3, RPS13, PRKDC, VDAC2, AHNAK2, ALCAM, HLA-A, ARG1, NRCAM, LDHA, RPS4X, GPC1, EEF2, CFL1, RPS5, MMP15, SLC16A3, RPL27A, EPRS1, IQGAP1, RPL7A, PRDX1, RPS3, NRP1, CD59, SEMA3C, CCN1, ITGB4, CAVIN1, DDX21, GNA13, MT-CO2, CLU, ANXA2, TUBB, GAPDH, CD44, NONO, EEF1A1, RBM39, DCBLD2, CDH1, BSG, HSPA1L, CCN2, RRAS2, HBA1, CACNA2D1, IMMT, CCT2, KIRREL1, G3BP1, RPL34, PTGFRN, CCT6A, TCP1, CD109, KRT13, RPL18, THBS1, SERPINE1, TNFRSF10B, DSG1, SRC, ATP1B1, RPS3A, TSPAN14, PRDX4, PODXL, RPL18A, SLC7A5, FAT2, DSG2, G6PD, KRT1, KRT77, ITGA2, U2SURP, PKM, ACTN4, RPS25, HNRNPR, KRT17, RPS18, HSPB1, HSPA1A, CD151, CDH17, CTSB, MFGE8, HNRNPA2B1, RPL6, LAMA5, PTPRK, HSPG2, CLTC, RPL19, PPIA, PHB1, HSPD1, OCLN, LRP6

Column: pnas.2214936120.sd03.xlsx-Sheet1-CD
Caption: Dataset S03 (XLSX)  Click here for additional data file
Genes (37): CD55, CD44, IGF2R, CD47, JAG1, CD151, IL6ST, CDH1, MELTF, NRP1, ALCAM, PRNP, ICAM1, BSG, DPP4, LRP1, ERBB2, PTPRJ, CD46, ADAM10, ITGB4, TFRC, CDCP1, BCAM, ITGAV, ITGB1, F11R, ITGA6, PTGFRN, CD109, IGF1R, PLAUR, ITGA5, MRC2, CDH2, PVR, CD276

Column: pnas.2214936120.sd03.xlsx-Sheet1-ENTREZ_gene_symbol
Caption: Dataset S03 (XLSX)  Click here for additional data file
Genes (151): GAPDH, KIRREL1, CACNA2D1, ROR1, CDCP1, TFRC, SUSD2, HNRNPU, JAG1, CD151, BCAM, ITGA2, TFPI2, RPL27A, LMAN2, PROCR, DSG2, F11R, DAG1, NOTCH1, FAT1, SDK2, CD46, PKM, CD276, EPHB4, RPL3, EGFR, TSPAN14, NPTN, NTRK3, VDAC2, VTN, PVR, IGSF3, EPHA2, HSP90AA1, PTPRK, CP, SLC2A1, PLXND1, GPC1, SLC39A10, OSMR, ROBO1, ATP1A1, MET, KRT1, ERBB2, RPL19, PODXL, SLC3A2, ADAM10, CA12, BSG, TUBB, TTYH3, DCBLD2, CDH17, LRP1, GLG1, YBX1, HSPD1, RPL28, LAMA5, CD47, HSP90AB1, CD55, RPL9, ACTN4, NRP2, ASPH, CDH2, LAMB1, IGF1R, MYH9, RPS15A, MPZL1, IGF2R, FLNA, CNTN1, PTPRM, ITGB4, PLXNB2, ICAM1, RTN4, THBS1, TFPI, MRC2, HSPA8, ATP1B1, HNRNPK, NEO1, LMNA, CCT4, CANX, CXADR, NRP1, LDLR, TMEM106B, THSD7A, VNN1, ABCC1, RPL18, CLTC, PLXNA1, ITGAV, FLG2, CRIM1, CEMIP2, ALCAM, CADM1, CDC50A, MYOF, ITGB1, PTGFRN, PLAUR, MFGE8, NRCAM, MELTF, CD109, SLC7A5, SLC12A2, CD44, SEMA3C, PTPRJ, IL6ST, RPN1, ADAM9, IGFBP3, ITGB5, PRNP, RPL21, DPP4, HSPG2, CADM4, PTPRF, ITGA6, CPD, VCAN, HSP90B1, CLU, VIM, ITGA5, LAMC1, CDH1, PLAU, AGRN, EPHB2, ITGA3, CELSR1

Column: pnas.2214936120.sd07.xlsx-Sheet1-Unnamed_3
Caption: Dataset S07 (XLSX)  Click here for additional data file
Genes (31): CD46, ADAM10, CD55, NRCAM, TFRC, LAMB1, IGF1R, EPHB2, LDLR, CPD, SUSD2, ITGB4, CXADR, CDH2, MYOF, ITGB5, FAT1, CD44, EPHA2, ITGA6, CDH1, ITGAV, CA12, TFPI2, F11R, ROR1, NRP2, IGSF3, BCAM, LAMA5, CACNA2D1

Column: pnas.2214936120.sd04.xlsx-Sheet1-ADAM10; pnas.2214936120.sd04.xlsx-Sheet1-ADAM10_1; pnas.2214936120.sd04.xlsx-Sheet1-ADAM10_2
Caption: Dataset S04 (XLSX)  Click here for additional data file
Genes (47): CA12, EGFR, CD46, PVR, IGF1R, BCAM, SUSD2, ITGA3, LDLR, CADM4, TFRC, CACNA2D1, NRP2, CDH1, CPD, TFPI2, NRCAM, ITGAV, EPHA2, CD44, CDH2, AGRN, NRP1, CD109, EPHB2, DCBLD2, MELTF, ALCAM, MYOF, IGSF3, LAMA5, CD55, ROR1, FAT1, LAMC1, HSPG2, ITGB1, ITGB4, ITGA6, LAMB1, PLXNB2, CNTN1, F11R, ITGB5, ITGA2, CXADR, ROBO1
